Source: Rummagene, which extracts columns of genes from supplementary tables. Genes are given as human symbols even where the study used another organism, and not in the table's order.

Genes (5): ABCC3 ABCC4 ABCG2 GAPDH UGT1A1
Column: v1.xml-Table_1-Protein

Paper: PMC6628920
